Paper: PMC9942875 (part 1 of 3)
Gene lists read by software from the paper's tables and supplementary files (Rummagene). Names were converted to human gene symbols, whatever the organism studied; row order is not kept.

Column: mmc2.xlsx-IO_CRISPR_Cas9_lib_description-Gene
Caption: average from two independent screens performed on separate days. See also Figure S1 and **Table S1**  Table S1, CRISPR-Cas9 screens, Related to Figure 1
Genes (2080): A2M ABCB1 ABCB11 ABCB7 ABCC2 ABCC9 ABCE1 ABCF1 ABCG2 ABL1 ABL2 ABRA ACOT12 ACOT13 ACSS1 ACTL9 ACTR10 ACTRT1 ACVR1B ACVR2A ADA ADAM17 ADAM18 ADAM30 ADAMTS12 ADAMTS13 ADCY4 ADGRF5 ADGRG4 ADGRL2 ADNP2 ADORA2A AEBP1 AFM AGXT AHNAK AICDA AIF1 AIG1 AIP AJUBA AKR7A3 AKT1 AKT3 ALAD ALAS1 ALCAM ALDH1A2 ALDH3A1 ALDH7A1 ALG3 ALG5 ALK ALOX15B ALOX5 ALX3 AMER1 ANAPC1 ANAPC10 ANAPC11 ANAPC13 ANAPC2 ANAPC4 ANAPC5 ANAPC7 ANGPTL6 ANKLE2 ANKRD46 ANP32B ANXA1 ANXA13 APAF1 APC APP APPBP2 AQR AR ARAF AREL1 ARF3 ARF6 ARFGEF1 ARG1 ARG2 ARGFX ARHGAP21 ARHGAP35 ARHGEF18 ARID1A ARID2 ARIH2 ARNT2 ASB1 ASB10 ASB11 ASB12 ASB13 ASB14 ASB15 ASB16 ASB17 ASB18 ASB2 ASB3 ASB4 ASB5 ASB6 ASB7 ASB8 ASB9 ASCC3 ASPH ASXL1 ATF1 ATF2 ATF3 ATF4 ATF7IP ATG12 ATG13 ATG16L1 ATG2A ATG5 ATG7 ATM ATP6V0C ATP6V0D1 ATP6V1B2 ATP6V1G3 ATP9A ATR ATRX ATXN3 AWAT1 AXIN1 AXIN2 AXL B2M B3GAT1 BANF2 BANK1 BAP1 BATF BAX BCAR1 BCL10 BCL2 BCL2L1 BCL2L11 BCL6 BCOR BCORL1 BICC1 BID BIRC2 BIRC5 BLMH BLNK BMP15 BMPR1A BPIFA3 BPIFB6 BRAF BRCA1 BRCA2 BRD7 BRF2 BRINP1 BRINP2 BRWD3 BST2 BTBD1 BTBD6 BTK BTLA BTN1A1 BTN2A2 BTN3A1 BTN3A2 BTNL8 BTRC BUB1 BUD13 C10orf120 C10orf53 C16orf78 C19orf47 C1QA C1QB C20orf173 C3 C3AR1 C5 CA10 CA4 CABP2 CACNA1A CACNG4 CACNG5 CALR CAMP CANX CARD11 CARS1 CARS2 CASP1 CASP10 CASP3 CASP8 CBFB CBLB CBLL2 CCDC134 CCDC83 CCL1 CCL11 CCL13 CCL14 CCL15 CCL16 CCL17 CCL18 CCL19 CCL2 CCL20 CCL21 CCL22 CCL23 CCL24 CCL25 CCL26 CCL27 CCL28 CCL3 CCL4 CCL5 CCL7 CCL8 CCNA2 CCNB2 CCNC CCND1 CCND3 CCNF CCR1 CCR2 CCR3 CCR4 CCR5 CCR6 CCR7 CCR9 CCRL2 CCS CCT3 CCT8 CCT8L2 CD14 CD160 CD163 CD19 CD1A CD1C CD1D CD2 CD200 CD200R1L CD209 CD22 CD226 CD244 CD247 CD27 CD274 CD276 CD28 CD33 CD34 CD36 CD37 CD38 CD3D CD3E CD3G CD4 CD40 CD40LG CD44 CD47 CD48 CD5 CD52 CD53 CD55 CD58 CD59 CD6 CD63 CD68 CD69 CD70 CD74 CD79A CD79B CD80 CD83 CD86 CD8A CD8B CD99 CDC123 CDC16 CDC20 CDC23 CDC26 CDC27 CDC34 CDC42BPA CDC5L CDC7 CDH1 CDH5 CDHR2 CDK1 CDK12 CDK19 CDK4 CDK6 CDKN1A CDKN1B CDKN2A CDKN2C CDKN3 CDT1 CDX4 CDY1B CDY2B CEACAM1 CEACAM8 CEBPB CENPF CEP55 CEP57L1 CETN1 CFAP100 CFHR2 CFHR5 CHD3 CHD4 CHD8 CHEK2 CHIC2 CHMP2A CHRNA1 CHRNB3 CHUK CIC CIITA CKAP5 CKLF CLDN17 CLEC2A CLEC4A CLEC4C CLEC5A CLEC6A CLEC7A CLP1 CLRN1 CMKLR1 CNBD1 CNGA2 CNGB3 CNNM4 CNOT12 CNPY3 CNR2 COIL COL13A1 COL17A1 COL23A1 COL25A1 COL2A1 COL3A1 COPA COPB1 COPB2 COPE COPS5 COPZ1 CORO1A COX18 CPLANE1 CPNE8 CPSF2 CPSF3 CR2 CREB1 CREB3L2 CREB3L3 CREB5 CREBBP CROCC CRP CRTAM CRYGB CS CSE1L CSF1 CSF1R CSF2 CSF2RB CSF3 CSF3R CSH1 CSHL1 CSMD2 CSMD3 CST9 CST9L CTAG1B CTAG2 CTCF CTDP1 CTLA4 CTNNB1 CTNND1 CTR9 CTSG CTSL CTSS CTSV CUL1 CUL2 CUL3 CUL5 CUL7 CWF19L2 CX3CL1 CX3CR1 CXCL1 CXCL10 CXCL11 CXCL12 CXCL13 CXCL14 CXCL16 CXCL2 CXCL3 CXCL5 CXCL6 CXCL8 CXCL9 CXCR1 CXCR2 CXCR3 CXCR4 CXCR5 CXCR6 CXorf66 CYBA CYBB CYLC2 CYP11B2 DAGLA DAO DARS1 DAZAP1 DCAF8L1 DDB1 DDI1 DDX18 DDX20 DDX23 DDX3X DDX42 DDX56 DEFB1 DEFB104A DEFB127 DET1 DGAT2 DGAT2L6 DHDDS DHRS9 DHX16 DHX37 DLST DMBT1 DMD DMGDH DMRT1 DMXL2 DNAH5 DNAJA3 DNALI1 DNMT1 DNMT3A DNMT3B DOK6 DPP4 DRD3 DRG2 DSPP DST DTX3L DUSP21 DUSP4 DUSP6 DUT DYNC1I2 DYRK1A DYSF DZIP3 EBF4 EBI3 EEF1A1 EFCAB3 EFNA4 EFTUD2 EGFR EGR1 EGR2 EGR3 EHD3 EHMT1 EHMT2 EIF1AX EIF2AK2 EIF2B2 EIF2B3 EIF2B4 EIF2S3 EIF3A EIF3B EIF3D EIF3F EIF3I EIF4A3 ELAC2 ELF3 ELK1 ELOB ELOC ENDOG ENG ENPP3 ENTPD1 EOMES EP300 EPCAM EPHA2 EPHA3 ERAP1 ERAP2 ERBB2 ERBB3 ERC1 ERCC2 ERG ERH ESF1 ESR1 ETS1 ETV4 EVPL EXD2 EXOC7 EXOSC2 F13B FADD FAM171A1 FAM3B FAM47A FAM47B FAM47C FAS FASLG FAT1 FBXL12 FBXL13 FBXL14 FBXL15 FBXL16 FBXL18 FBXL19 FBXL20 FBXL22 FBXL3 FBXL4 FBXL5 FBXL7 FBXL8 FBXO10 FBXO15 FBXO17 FBXO2 FBXO21 FBXO22 FBXO27 FBXO30 FBXO31 FBXO32 FBXO4 FBXO40 FBXO41 FBXO44 FBXO5 FBXO6 FBXO7 FBXO9 FBXW10 FBXW11 FBXW12 FBXW2 FBXW4 FBXW5 FBXW7 FBXW8 FBXW9 FCER1G FCER2 FCGR1A FCGR2A FCGR2B FCGR3A FCGR3B FCMR FCRLA FEZF2 FGF4 FGF6 FGFR1 FGFR2 FGFR3 FLRT3 FLT3 FLT3LG FLVCR2 FN1 FNBP4 FNDC3B FOS FOXA1 FOXA2 FOXJ3 FOXM1 FOXO1 FOXP3 FOXR1 FREM2 FRMD4A FRMD7 FRS3 FSCB FSHR FUBP1 FUT4 FYB1 FYN FZR1 G6PD GABRA6 GABRB1 GABRE GADD45GIP1 GALNT14 GALNT7 GALNTL5 GAN GARIN3 GATA3 GATAD2B GBP1 GCM2 GDF2 GFRAL GH2 GHRH GHSR GINS1 GJA10 GJD2 GK2 GLDN GLE1 GLI2 GLI3 GLT6D1 GMEB2 GNA11 GNAQ GNAS GNB2 GNE GNLY GPAA1 GPI GPN1 GPR101 GPR139 GPR148 GPR151 GPR174 GPR18 GPR31 GPR32 GPR45 GPR84 GPS2 GPX1 GPX5 GRAMD1B GRAP2 GRIA2 GRIN2A GRIN2D GRM3 GRM6 GSC2 GSX1 GSX2 GTF2B GTF2I GTPBP4 GUSB GZMA GZMB GZMH GZMK GZMM H1-2 H1-8 H2AC1 H2BW2 H3-5 H4C7 HACE1 HAS1 HAVCR1 HAVCR2 HCRTR2 HDAC1 HDAC2 HDAC3 HDAC4 HDAC8 HECTD1 HECTD2 HECTD3 HECW2 HERC1 HERC2 HERC3 HERC4 HERC5 HERC6 HES1 HES5 HEY1 HEY2 HEYL HGF HHLA2 HIF1A HINFP HIVEP1 HLA-A HLA-B HLA-C HLA-DMA HLA-DMB HLA-DOA HLA-DOB HLA-DPA1 HLA-DPB1 HLA-DQA1 HLA-DQA2 HLA-DQB2 HLA-DRA HLA-DRB1 HLA-E HLA-F HLA-G HMBS HMGB1 HMGCS1 HMGXB4 HNRNPF HNRNPH1 HNRNPK HOXA1 HPS1 HRAS HRH1 HSD17B10 HSD17B12 HSFY2 HSPA5 HTR1A HTR3D HTRA4 HUWE1 HYAL2 HYOU1 IBSP ICAM1 ICAM2 ICAM3 ICAM4 ICOS ICOSLG ID2 ID3 IDE IDH1 IDH2 IDO1 IFI16 IFI27 IFI35 IFI44L IFI6 IFIH1 IFIT1 IFIT2 IFIT3 IFITM1 IFITM2 IFNA10 IFNA14 IFNA16 IFNA17 IFNA2 IFNA6 IFNA7 IFNAR1 IFNB1 IFNG IFNGR1 IFNGR2 IFNW1 IGBP1 IGF1R IGF2R IGSF6 IKBKB IKBKG IKZF1 IKZF2 IKZF3 IKZF4 IL10 IL10RA IL10RB IL11 IL11RA IL12A IL12B IL12RB2 IL13 IL13RA2 IL15 IL16 IL17A IL17F IL18 IL18BP IL19 IL1A IL1B IL1R1 IL1R2 IL1RAP IL1RN IL2 IL20 IL20RA IL20RB IL21 IL22 IL22RA1 IL22RA2 IL23A IL23R IL24 IL27 IL2RA IL2RB IL2RG IL3 IL31 IL32 IL33 IL36A IL38 IL3RA IL4 IL4R IL5 IL5RA IL6 IL6R IL6ST IL7 IL7R IL9 INO80 INPPL1 IPO11 IPO8 IPO9 IRAK1 IRAK2 IREB2 IRF1 IRF2 IRF3 IRF4 IRF5 IRF6 IRF7 IRF8 IRF9 IRS1 ISG15 ISG20 ITCH ITGA1 ITGA2 ITGA4 ITGA5 ITGA6 ITGA7 ITGA9 ITGAE ITGAL ITGAM ITGAV ITGAX ITGB1 ITGB2 ITGB3 ITGB4 ITGB5 ITGB7 ITIH2 ITK ITPR3 ITPRID2 JADE1 JAG1 JAK1 JAK2 JAK3 JAML JCHAIN KANSL1 KARS1 KAT8 KATNBL1 KBTBD13 KBTBD6 KBTBD7 KBTBD8 KCNG4 KCNJ12 KCNK10 KCNK18 KCNMA1 KCTD2 KCTD5 KCTD6 KCTD7 KDM5C KDM6A KDR KEAP1 KHDC3L KIF11 KIF12 KIF14 KIF20B KIF23 KIF4A KIR2DL1 KIR2DL3 KIR3DL3 KIT KLF2 KLF5 KLHL11 KLHL13 KLHL2 KLHL20 KLHL21 KLHL22 KLHL25 KLHL3 KLHL41 KLHL42 KLHL5 KLHL9 KLRB1 KLRD1 KLRF1 KLRG1 KLRK1 KMT2A KMT2B KMT2C KMT2D KRAS KREMEN1 KRT222 KRT26 KRT28 KRT5 KRT7 KRT82 KRTAP10-1 KRTAP10-10 KRTAP10-11 KRTAP10-12 KRTAP10-2 KRTAP10-5 KRTAP10-8 KRTAP11-1 KRTAP13-1 KRTAP13-3 KRTAP13-4 KRTAP15-1 KRTAP23-1 KRTAP26-1 KRTAP5-2 KRTAP9-3 L1CAM LAG3 LAIR1 LALBA LAMA4 LAMB1 LAMB4 LAMP1 LAMP3 LAMTOR4 LAPTM4B LAPTM5 LARP1 LARP4 LARS2 LAT LCK LCN2 LCN9 LEMD2 LENG8 LGALS1 LGALS3 LGALS9 LIF LILRA1 LILRB1 LILRB2 LMAN2 LMNA LMNB1 LMO7 LNPEP LNX1 LONP2 LONRF1 LRG1 LRP1 LRP2 LRR1 LRRC10 LRRC41 LRRC8A LRRTM3 LRRTM4 LRSAM1 LSM2 LSM3 LSM4 LSM5 LSM7 LST1 LTA LTB LTBP1 LTBR LTN1 LUZP4 LY9 LY96 LYN LYZ LYZL1 LYZL6 M6PR MACF1 MAD2L1 MADCAM1 MADD MAF MAGEA1 MAGEA10 MAGEA12 MAGEA3 MAGEA4 MAGEB10 MAGEB18 MAGEB4 MAGEC2 MAGEC3 MAK16 MAN2A1 MANBA MAP2 MAP2K1 MAP2K2 MAP2K4 MAP2K7 MAP3K1 MAP3K12 MAP3K5 MAP3K7 MAPK1 MAPK11 MAPK14 MAPK3 MAPK8 MAPKAPK2 MAPRE3 MARCHF4 MAS1 MAT2A MBD3L1 MBD5 MBL2 MC1R MC2R MCL1 MCM7 MCMBP MED12 MED13L MED23 MED28 MED6 MED7 MEF2C MEF2D MELK MEP1A MERTK MET MEX3C MFAP1 MFSD8 MGA MGAT4A MGMT MGRN1 MIB2 MICAL2 MIF MINAR1 MKI67 MKRN1 MLANA MLH1 MLH3 MME MMP2 MMP9 MNDA MOGS MPO MRC1 MRC2 MRGPRX1 MRGPRX4 MRPS21 MS4A1 MS4A13 MS4A5 MSGN1 MSH2 MSH3 MST1R MTDH MTERF2 MTMR2 MTMR4 MTNR1B MTOR MTR MTTP MUC1 MX1 MYC MYCL MYD88 MYF5 MYH9 MYLIP MYO1B MYO1E N4BP1 NAA30 NAA38 NAPA NARS1 NAV2 NCAPD3 NCBP2 NCF1 NCF2 NCF4 NCOA6 NCOR1 NCR1 NCR3 NECTIN1 NECTIN2 NECTIN3 NECTIN4 NEDD1 NEDD4 NEDD4L NEUROD4 NEUROD6 NEUROG1 NF1 NF2 NFATC1 NFATC3 NFATC4 NFE2L2 NFKB1 NFKB2 NFKBIA NFKBIZ NHS NID2 NIFK NIN NIPBL NKG7 NLRP3 NLRP5 NLRP8 NMS NMT2 NOCT NOD1 NOD2 NOS2 NOTCH1 NOTCH2 NOTCH3 NOX3 NPEPPS NPIPA5 NPVF NR1I3 NRAS NRBF2 NRDE2 NRP1 NRP2 NRXN2 NSD1 NSF NT5E NTN3 NUCLEOLIN NUDCD2 NUDT21 NUMA1 NUP160 NUP214 NUP62 NUP93 NUTF2 NYX OAS1 OAS2 OAS3 OBSCN OC90 OCA2 OLIG3 OPN1LW OPN5 ORC6 OSBPL10 OSGEPL1 OSM OTP OTUD6A OTULIN OTX2 PAFAH1B1 PAK2 PARP8 PAX5 PAX6 PBRM1 PCBP1 PCDH18 PCDHB3 PCDHB7 PCLAF PCNA PCNT PCNX1 PCOLCE PDCD1 PDCD1LG2 PDGFC PDGFRB PDIA3 PDIA4 PDILT PDP1 PDS5B PFKP PGF PGK2 PGR PHB1 PHB2 PIGS PIH1D1 PIK3CA PIK3CB PIK3CD PIK3CG PIK3R1 PIK3R2 PJA1 PJA2 PLA2G2D PLA2G7 PLD1 PLK1 PLOD3 PLPP2 PLXDC1 PLXNA2 PLXNB2 PMEL PMS1 PMS2 PNLIPRP1 PNPT1 POLD1 POLE POLQ POLR1F POLR2A POLR2B POLR2C POLR2D POLR2G POLR2L POLR3B POM121L12 POPDC3 POU2AF1 POU2F2 POU4F3 PPBP PPCS PPIL2 PPP2R1A PPP4R3B PRCC PRDM1 PRDM10 PRDM14 PRELID1 PRF1 PRICKLE1 PRICKLE3 PRKCD PRKCE PRKCQ PRKN PROP1 PRPF19 PRPF38A PRPF8 PRRC2A PRSS35 PRSS58 PSIP1 PSKH2 PSMA1 PSMA2 PSMA3 PSMA4 PSMA5 PSMA6 PSMA7 PSMA8 PSMB1 PSMB10 PSMB11 PSMB2 PSMB3 PSMB4 PSMB5 PSMB6 PSMB7 PSMB8 PSMB9 PSMC1 PSMC2 PSMC3 PSMC4 PSMC5 PSMC6 PSMD1 PSMD10 PSMD11 PSMD12 PSMD13 PSMD14 PSMD2 PSMD3 PSMD4 PSMD5 PSMD6 PSMD7 PSMD8 PSMD9 PSME1 PSME2 PSME3 PSME4 PSMF1 PSTPIP2 PTAR1 PTCH1 PTEN PTER PTF1A PTGR3 PTGS2 PTK7 PTMA PTPN11 PTPN14 PTPN21 PTPN6 PTPN7 PTPRC PTPRCAP PTPRF PUF60 PVR PYCARD PYGL RAB1A RAB2B RAB6A RAC1 RAD51D RAF1 RAG1 RAN RANGAP1 RARA RARS2 RASA1 RAX RB1 RB1CC1 RBBP4 RBBP6 RBCK1 RBL2 RBM10 RBM34 RBM45 RBM5 RBM7 RBMX RBX1 RCE1 RCHY1 RCOR2 RCOR3 RDH12 RDH8 RECQL REL RELA RELB RELN RER1 RFWD3 RGS16 RHBDL2 RHEB RHOA RIGI RIPK2 RIT1 RLF RLIM RMP64 RNASE11 RNASE8 RNASE9 RNASEH2A RND2 RNF111 RNF114 RNF115 RNF123 RNF126 RNF130 RNF138 RNF14 RNF144B RNF182 RNF19A RNF19B RNF213 RNF217 RNF220 RNF25 RNF34 RNF4 RNF41 RNF43 RNF6 RNF7 ROCK1 ROPN1 RORA RORB RORC ROS1 RPA1 RPA2 RPA3 RPAP1 RPL10A RPL11 RPL12 RPL13 RPL14 RPL15 RPL17 RPL18 RPL18A RPL19 RPL21 RPL22 RPL22L1 RPL23 RPL27 RPL27A RPL3 RPL30 RPL31 RPL32 RPL34 RPL35A RPL36 RPL37A RPL5 RPL6 RPL7 RPL8 RPLP0 RPLP1 RPS11 RPS12 RPS14 RPS15 RPS15A RPS16 RPS18 RPS19 RPS20 RPS21 RPS23 RPS27A RPS28 RPS3 RPS4X RPS5 RPS6 RPS7 RPS8 RRM1 RRM2 RRN3 RRP12 RRP1B RTL4 RTP2 RUNX1 RUNX1T1 RUNX3 RUVBL2 RWDD1 RXFP3 S100A8 S100A9 S100B SAMD7 SAMHD1 SAR1B SCAF11 SCAF4 SCGB1D1 SCN10A SCN3A SCYL1 SDAD1 SDHA SEC13 SEC23A SEC23B SEC24A SEC24B SEC24C SEC24D SEC31A SEC61A1 SEC61A2 SEC61B SEC61G SELE SELL SEMA4D SERPINB12 SETBP1 SETD2 SETDB2 SEZ6L2 SF1 SF3A1 SF3A2 SF3A3 SF3B1 SF3B3 SF3B5 SH2D1A SH2D1B SH3RF1 SIAH1 SIAH2 SIGLECL1 SIL1 SIN3A SIT1 SIX6 SKAP2 SKP1 SKP2 SLAMF1 SLAMF6 SLAMF7 SLAMF8 SLC10A1 SLC11A1 SLC17A2 SLC17A5 SLC17A6 SLC24A2 SLC25A3 SLC25A38 SLC2A10 SLC33A1 SLC35A1 SLC38A12 SLC39A5 SLC4A10 SLC4A7 SLC61A1 SLC6A5 SLC7A13 SMAD2 SMAD3 SMAD4 SMARCA1 SMARCA4 SMARCE1 SMC4 SMU1 SMURF1 SMURF2 SNAI1 SNAI2 SNAP23 SNAPC3 SNRNP200 SNRPA1 SNRPD1 SNRPD2 SNRPD3 SNRPE SNRPF SNRPG SNW1 SNX1 SNX18 SOCS1 SOCS3 SORBS1 SOS1 SOX17 SOX9 SPACA1 SPACA7 SPAG9 SPATA16 SPDL1 SPECC1L SPG11 SPHKAP SPI1 SPINK5 SPN SPO11 SPOP SPP1 SPPL2C SPRR4 SPSB1 SPSB2 SPSB4 SPTBN1 SRGN SRP19 SRP54 SRRT SRSF3 SRSF7 SSTR1 SSU72 SSX1 SSX2 SSX7 ST18 STAG2 STAG3 STAT1 STAT2 STAT3 STAT4 STAT5A STAT5B STAT6 STK11 STK40 STUB1 STX4 STXBP2 SUCNR1 SUGP1 SULF1 SULT4A1 SULT6B1 SUN5 SUPT6H SUPV3L1 SUSD3 SVIL SYK SYT6 SYTL2 TAAR1 TAAR2 TAAR5 TAAR6 TAAR8 TACC2 TAF1 TAF1L TAGAP TAL1 TAP1 TAP2 TAPBP TARS1 TAS1R2 TAS2R1 TAS2R16 TAS2R39 TAS2R41 TAS2R7 TAS2R8 TAS2R9 TBC1D21 TBC1D23 TBK1 TBL1XR1 TBP TBR1 TBX21 TBX3 TCAIM TCF12 TCF7 TCF7L2 TCHHL1 TCL1B TDO2 TDP1 TECTA TERT TEX28 TEX55 TFAP2B TFRC TGFB1 TGFB2 TGFBR2 TGIF1 THBS1 THOC2 THRAP3 THY1 TIAL1 TICAM1 TIGIT TIMD4 TIMP1 TIPARP TIRAP TLK2 TLR1 TLR2 TLR3 TLR4 TLR5 TLR6 TLR7 TLR8 TLR9 TMED2 TMEM174 TMEM234 TMIGD2 TMPRSS11F TMPRSS6 TNF TNFAIP3 TNFAIP8 TNFRSF10A TNFRSF10B TNFRSF10C TNFRSF11A TNFRSF11B TNFRSF12A TNFRSF13B TNFRSF13C TNFRSF14 TNFRSF17 TNFRSF18 TNFRSF1A TNFRSF1B TNFRSF21 TNFRSF25 TNFRSF4 TNFRSF8 TNFRSF9 TNFSF10 TNFSF11 TNFSF12 TNFSF13 TNFSF13B TNFSF14 TNFSF15 TNFSF18 TNFSF4 TNFSF8 TNFSF9 TNIK TNNC2 TOLLIP TOP2A TP53 TP63 TPD52L3 TPP2 TPRX1 TRA2A TRAF2 TRAF3 TRAF6 TRAF7 TRAIP TRAK2 TREM1 TREM2 TRIM11 TRIM17 TRIM21 TRIM29 TRIM32 TRIM36 TRIM37 TRIM39 TRIM4 TRIM41 TRIM42 TRIM50 TRIM60 TRIM63 TRIM69 TRIM71 TRIM9 TRIML1 TRIP11 TRIP12 TSC1 TSGA13 TSHZ2 TSSK1B TSSK6 TTK TUBA1C TUBB TULP4 TVP23B TWIST1 TXNDC8 TXNIP TXNL1 TXNL4A TYK2 TYR TYROBP U2AF1 UBA1 UBA3 UBA5 UBA52 UBA6 UBA7 UBAC1 UBB UBC UBE2A UBE2B UBE2C UBE2D1 UBE2D2 UBE2D3 UBE2D4 UBE2E1 UBE2E2 UBE2E3 UBE2F UBE2G1 UBE2G2 UBE2H UBE2I UBE2J1 UBE2J2 UBE2K UBE2L3 UBE2L6 UBE2M UBE2N UBE2O UBE2Q1 UBE2Q2 UBE2R2 UBE2S UBE2U UBE2V1 UBE2V2 UBE2W UBE2Z UBE3A UBE3B UBE3C UBE3D UBE4A UBL3 UBL5 UBOX5 UBR1 UBR2 UBR4 UBR5 UBTD1 UFL1 UGCG UGGT1 UGGT2 UGP2 UMOD UNC13B UNC79 UNCX UNKL UPF2 UROC1 USP13 USP17L2 USP21 USP24 USP25 USP26 USP29 USP31 USP39 USP9X VAMP3 VAMP8 VCAM1 VCAN VCP VEGFA VEGFB VEGFC VHL VN1R2 VN1R4 VPS26C VPS29 VPS35L VPS8 VSIR VTCN1 VWA5A WASF3 WDFY3 WDR20 WDR24 WDR33 WDR48 WDR55 WDR6 WDR7 WDTC1 WFDC10A WRN WSB1 WT1 WWP1 XAB2 XCL2 XCR1 XRCC6 YJU2 YLPM1 ZAP70 ZBTB16 ZBTB46 ZC3H12A ZCCHC13 ZEB1 ZFAND3 ZFP36L2 ZIC3 ZIM3 ZMYM4 ZNF318 ZNF569 ZNF597 ZNF691 ZNF750 ZNF804B ZNRF1 ZNRF2 ZNRF4

Column: mmc2.xlsx-IO_CRISPR_Cas9_lib_description-Gene_Name
Caption: average from two independent screens performed on separate days. See also Figure S1 and **Table S1**  Table S1, CRISPR-Cas9 screens, Related to Figure 1
Genes (1626): A2M ABCB1 ABCB11 ABCB7 ABCC2 ABCC9 ABCF1 ABCG2 ABL1 ABL2 ABRA ACOT12 ACOT13 ACSS1 ACTR10 ACVR1B ACVR2A ADA ADAM17 ADAMTS12 ADAMTS13 ADCY4 ADNP2 ADORA2A AEBP1 AGXT AHNAK AICDA AIF1 AIG1 AIP AJUBA AKR7A3 AKT1 AKT3 ALAD ALAS1 ALCAM ALDH1A2 ALDH3A1 ALDH7A1 ALG3 ALG5 ALK ALOX15B ALOX5 ALX3 AMER1 ANAPC1 ANAPC10 ANAPC11 ANAPC13 ANAPC4 ANAPC5 ANAPC7 ANGPTL6 ANKRD46 ANP32B ANXA1 ANXA13 APAF1 APC APP APPBP2 AR ARAF AREL1 ARF3 ARF6 ARFGEF1 ARG1 ARG2 ARHGAP21 ARHGAP35 ARHGEF18 ARID1A ARID2 ARIH2 ARNT2 ASB1 ASB10 ASB12 ASB13 ASB14 ASB15 ASB16 ASB17 ASB18 ASB3 ASB4 ASB5 ASB6 ASB7 ASB8 ASB9 ASCC3 ASPH ASXL1 ATF1 ATF2 ATF3 ATF4 ATF7IP ATG12 ATG13 ATG16L1 ATG2A ATG5 ATG7 ATM ATP9A ATR ATRX ATXN3 AXIN1 AXIN2 AXL B2M B3GAT1 BANK1 BAP1 BATF BAX BCAR1 BCL10 BCL2 BCL2L1 BCL2L11 BCL6 BCOR BCORL1 BICC1 BID BIRC2 BIRC5 BLMH BLNK BMPR1A BRAF BRCA1 BRCA2 BRD7 BRINP1 BRINP2 BRWD3 BST2 BTBD1 BTBD6 BTK BTLA BTN1A1 BTN2A2 BTN3A1 BTN3A2 BTNL8 BTRC BUB1 BUD13 C19orf47 C1QA C1QB C3 C3AR1 C5 CA10 CA4 CACNA1A CACNG4 CALR CAMP CANX CARD11 CARS2 CASP1 CASP10 CASP3 CASP8 CBFB CBLB CCDC134 CCL1 CCL11 CCL13 CCL14 CCL15 CCL16 CCL17 CCL18 CCL19 CCL2 CCL20 CCL21 CCL22 CCL23 CCL24 CCL25 CCL26 CCL27 CCL28 CCL3 CCL4 CCL5 CCL7 CCL8 CCNA2 CCNB2 CCNC CCND1 CCND3 CCNF CCR1 CCR2 CCR3 CCR4 CCR5 CCR6 CCR7 CCR9 CCRL2 CCS CD14 CD160 CD163 CD19 CD1A CD1C CD1D CD2 CD200 CD209 CD22 CD226 CD244 CD247 CD27 CD274 CD276 CD28 CD33 CD34 CD36 CD37 CD38 CD3D CD3E CD3G CD4 CD40 CD40LG CD44 CD47 CD48 CD5 CD52 CD53 CD55 CD58 CD59 CD6 CD63 CD68 CD69 CD70 CD74 CD79A CD79B CD80 CD83 CD86 CD8A CD8B CD99 CDC16 CDC20 CDC23 CDC26 CDC27 CDC34 CDC42BPA CDH1 CDH5 CDHR2 CDK1 CDK12 CDK19 CDK4 CDK6 CDKN1A CDKN1B CDKN2A CDKN2C CDKN3 CEACAM1 CEACAM8 CEBPB CENPF CEP55 CEP57L1 CHD3 CHD4 CHD8 CHEK2 CHIC2 CHRNA1 CHUK CIC CIITA CKLF CLEC4A CLEC4C CLEC5A CLEC6A CLEC7A CMKLR1 CNGB3 CNNM4 CNOT12 CNPY3 CNR2 COIL COL13A1 COL17A1 COL23A1 COL25A1 COL2A1 COL3A1 COPA COPB1 COPE CORO1A COX18 CPLANE1 CPNE8 CPSF2 CR2 CREB1 CREB3L2 CREB3L3 CREB5 CREBBP CROCC CRP CRTAM CS CSE1L CSF1 CSF1R CSF2 CSF2RB CSF3 CSF3R CSMD2 CSMD3 CTAG2 CTCF CTLA4 CTNNB1 CTNND1 CTR9 CTSG CTSL CTSS CTSV CUL1 CUL2 CUL3 CUL5 CUL7 CWF19L2 CX3CL1 CX3CR1 CXCL1 CXCL10 CXCL11 CXCL12 CXCL13 CXCL14 CXCL16 CXCL2 CXCL3 CXCL5 CXCL6 CXCL8 CXCL9 CXCR1 CXCR2 CXCR3 CXCR4 CXCR5 CXCR6 CYBB DAGLA DAO DAZAP1 DDB1 DDX20 DDX23 DDX3X DDX42 DDX56 DEFB1 DET1 DGAT2 DHRS9 DHX37 DLST DMBT1 DMD DMGDH DMXL2 DNAH5 DNAJA3 DNALI1 DNMT1 DNMT3A DNMT3B DOK6 DPP4 DRG2 DST DTX3L DUSP4 DUSP6 DYRK1A DYSF DZIP3 EBF4 EBI3 EEF1A1 EFNA4 EGFR EGR1 EGR2 EGR3 EHD3 EHMT1 EHMT2 EIF2AK2 ELAC2 ELF3 ELK1 ELOB ELOC ENDOG ENG ENPP3 ENTPD1 EOMES EP300 EPCAM EPHA2 EPHA3 ERAP1 ERAP2 ERBB2 ERBB3 ERC1 ERCC2 ERG ESF1 ESR1 ETS1 ETV4 EVPL EXD2 EXOC7 EXOSC2 FADD FAM171A1 FAM3B FAM47C FAS FASLG FAT1 FBXL12 FBXL13 FBXL14 FBXL15 FBXL16 FBXL18 FBXL19 FBXL20 FBXL22 FBXL3 FBXL4 FBXL5 FBXL7 FBXL8 FBXO10 FBXO15 FBXO17 FBXO2 FBXO21 FBXO22 FBXO27 FBXO30 FBXO31 FBXO32 FBXO4 FBXO40 FBXO41 FBXO44 FBXO6 FBXO7 FBXO9 FBXW10 FBXW11 FBXW12 FBXW2 FBXW4 FBXW5 FBXW7 FBXW8 FBXW9 FCER1G FCER2 FCGR1A FCGR2A FCGR2B FCGR3A FCGR3B FCMR FCRLA FGFR1 FGFR2 FGFR3 FLRT3 FLT3 FLT3LG FLVCR2 FN1 FNBP4 FNDC3B FOS FOXA1 FOXA2 FOXJ3 FOXM1 FOXO1 FOXP3 FREM2 FRMD4A FRS3 FSHR FUBP1 FUT4 FYN FZR1 G6PD GABRA6 GABRB1 GABRE GADD45GIP1 GALNT14 GALNT7 GAN GATA3 GATAD2B GBP1 GJD2 GLDN GLE1 GLI2 GLI3 GMEB2 GNA11 GNAQ GNAS GNB2 GNE GNLY GPAA1 GPI GPR174 GPR18 GPR45 GPR84 GPS2 GPX1 GRAMD1B GRAP2 GRIA2 GRIN2A GRIN2D GRM3 GRM6 GTF2I GUSB GZMA GZMB GZMH GZMK GZMM H1-2 H3-5 HACE1 HAS1 HAVCR1 HAVCR2 HCRTR2 HDAC1 HDAC2 HDAC3 HDAC4 HDAC8 HECTD1 HECTD2 HECTD3 HECW2 HERC1 HERC2 HERC3 HERC4 HERC5 HERC6 HES1 HES5 HEY1 HEY2 HEYL HGF HHLA2 HIF1A HINFP HIVEP1 HLA-A HLA-B HLA-C HLA-DRA HLA-E HLA-F HLA-G HMBS HMGB1 HMGXB4 HNRNPF HNRNPH1 HOXA1 HPS1 HRAS HRH1 HSD17B10 HSD17B12 HSPA5 HTRA4 HUWE1 HYAL2 HYOU1 IBSP ICAM1 ICAM2 ICAM3 ICAM4 ICOS ICOSLG ID2 ID3 IDE IDH1 IDH2 IDO1 IFI16 IFI27 IFI35 IFI44L IFI6 IFIH1 IFIT1 IFIT2 IFIT3 IFITM1 IFITM2 IFNA17 IFNA2 IFNAR1 IFNB1 IFNG IFNGR1 IFNGR2 IGF1R IGF2R IGSF6 IKBKB IKBKG IKZF1 IKZF2 IKZF3 IKZF4 IL10 IL10RA IL10RB IL11 IL11RA IL12A IL12B IL12RB2 IL13 IL13RA2 IL15 IL16 IL17A IL17F IL18 IL18BP IL19 IL1A IL1B IL1R1 IL1R2 IL1RAP IL1RN IL2 IL20 IL20RA IL20RB IL21 IL22 IL22RA1 IL22RA2 IL23A IL23R IL24 IL27 IL2RA IL2RB IL2RG IL3 IL32 IL33 IL3RA IL4 IL4R IL5 IL5RA IL6 IL6R IL6ST IL7 IL7R IL9 INO80 INPPL1 IPO11 IPO8 IPO9 IRAK1 IRAK2 IREB2 IRF1 IRF2 IRF3 IRF4 IRF5 IRF6 IRF7 IRF8 IRF9 IRS1 ISG15 ISG20 ITCH ITGA1 ITGA2 ITGA4 ITGA5 ITGA6 ITGA7 ITGA9 ITGAE ITGAL ITGAM ITGAV ITGAX ITGB1 ITGB2 ITGB3 ITGB4 ITGB5 ITGB7 ITIH2 ITK ITPR3 ITPRID2 JADE1 JAG1 JAK1 JAK2 JAK3 JAML JCHAIN KANSL1 KATNBL1 KBTBD13 KBTBD6 KBTBD7 KBTBD8 KCNJ12 KCNK10 KCNMA1 KCTD2 KCTD5 KCTD6 KCTD7 KDM5C KDM6A KDR KEAP1 KIF12 KIF14 KIF20B KIF4A KIR2DL1 KIR2DL3 KIR3DL3 KIT KLF2 KLF5 KLHL11 KLHL13 KLHL2 KLHL20 KLHL21 KLHL22 KLHL25 KLHL3 KLHL41 KLHL42 KLHL5 KLHL9 KLRB1 KLRD1 KLRF1 KLRG1 KLRK1 KMT2A KMT2B KMT2C KMT2D KRAS KREMEN1 KRT222 KRT5 KRT7 L1CAM LAG3 LAIR1 LAMA4 LAMB1 LAMB4 LAMP1 LAMP3 LAMTOR4 LAPTM4B LAPTM5 LARP1 LARP4 LARS2 LAT LCK LCN2 LEMD2 LENG8 LGALS1 LGALS3 LGALS9 LIF LILRA1 LILRB1 LILRB2 LMAN2 LMNA LMNB1 LMO7 LNPEP LNX1 LONP2 LONRF1 LRG1 LRP1 LRP2 LRR1 LRRC41 LRRC8A LRRTM3 LRRTM4 LRSAM1 LST1 LTA LTB LTBP1 LTBR LTN1 LY9 LY96 LYN LYZ M6PR MACF1 MAD2L1 MADCAM1 MADD MAF MAGEA1 MAGEA10 MAGEA12 MAGEA3 MAGEA4 MAGEC2 MAGEC3 MAN2A1 MANBA MAP2 MAP2K1 MAP2K2 MAP2K4 MAP2K7 MAP3K1 MAP3K12 MAP3K5 MAP3K7 MAPK1 MAPK11 MAPK14 MAPK3 MAPK8 MAPKAPK2 MAPRE3 MARCHF4 MBD5 MBL2 MC1R MCL1 MCM7 MCMBP MED12 MED13L MED23 MED7 MEF2C MEF2D MELK MEP1A MERTK MET MEX3C MFSD8 MGA MGAT4A MGMT MGRN1 MIB2 MICAL2 MIF MINAR1 MKI67 MKRN1 MLANA MLH1 MLH3 MME MMP2 MMP9 MNDA MOGS MPO MRC1 MRC2 MRPS21 MS4A1 MSH2 MSH3 MST1R MTDH MTMR2 MTMR4 MTOR MTR MTTP MUC1 MX1 MYC MYCL MYD88 MYH9 MYLIP MYO1B MYO1E N4BP1 NAA30 NAV2 NCAPD3 NCF1 NCF2 NCF4 NCOA6 NCOR1 NECTIN2 NECTIN3 NEDD4 NEDD4L NF1 NF2 NFATC1 NFATC3 NFATC4 NFE2L2 NFKB1 NFKB2 NFKBIA NFKBIZ NHS NID2 NIN NIPBL NKG7 NLRP3 NMT2 NOD1 NOD2 NOS2 NOTCH1 NOTCH2 NOTCH3 NPEPPS NR1I3 NRAS NRBF2 NRDE2 NRP1 NRP2 NRXN2 NSD1 NT5E NTN3 NUCLEOLIN NUDCD2 NUMA1 NUP160 NUP214 NUP62 NUP93 OAS1 OAS2 OAS3 OBSCN OCA2 OSBPL10 OSGEPL1 OSM OTULIN PAK2 PARP8 PAX5 PAX6 PBRM1 PCBP1 PCDH18 PCDHB3 PCDHB7 PCNT PCOLCE PDCD1 PDCD1LG2 PDGFC PDGFRB PDIA3 PDIA4 PDP1 PDS5B PFKP PGF PGR PIGS PIH1D1 PIK3CA PIK3CB PIK3CD PIK3CG PIK3R1 PIK3R2 PJA1 PJA2 PLA2G2D PLA2G7 PLD1 PLOD3 PLPP2 PLXDC1 PLXNA2 PLXNB2 PMEL PMS1 PMS2 PNLIPRP1 PNPT1 POLE POLQ POLR2A POPDC3 POU2AF1 POU2F2 POU4F3 PPBP PPCS PPP2R1A PRCC PRDM1 PRDM10 PRF1 PRICKLE1 PRICKLE3 PRKCD PRKCE PRKCQ PRKN PRPF8 PRRC2A PRSS35 PSIP1 PSMA1 PSMA2 PSMA3 PSMA4 PSMA5 PSMA6 PSMA7 PSMA8 PSMB1 PSMB10 PSMB11 PSMB2 PSMB3 PSMB4 PSMB5 PSMB6 PSMB7 PSMB8 PSMB9 PSMC1 PSMC2 PSMC3 PSMC4 PSMC6 PSMD1 PSMD10 PSMD11 PSMD12 PSMD13 PSMD2 PSMD3 PSMD4 PSMD5 PSMD6 PSMD7 PSMD8 PSME1 PSME2 PSME3 PSME4 PSMF1 PSTPIP2 PTAR1 PTCH1 PTEN PTER PTGR3 PTGS2 PTK7 PTMA PTPN11 PTPN14 PTPN21 PTPN6 PTPN7 PTPRC PTPRCAP PTPRF PVR PYCARD PYGL RAB1A RAB2B RAB6A RAC1 RAD51D RAF1 RAG1 RARA RARS2 RASA1 RB1 RB1CC1 RBBP4 RBBP6 RBCK1 RBL2 RBM10 RBM34 RBM45 RBM5 RBM7 RBX1 RCE1 RCHY1 RCOR2 RCOR3 RDH12 RECQL REL RELA RELB RELN RER1 RFWD3 RGS16 RHBDL2 RHEB RHOA RIGI RIPK2 RIT1 RLF RLIM RMP64 RNASEH2A RND2 RNF111 RNF114 RNF115 RNF123 RNF126 RNF138 RNF14 RNF144B RNF182 RNF19A RNF19B RNF213 RNF220 RNF25 RNF34 RNF4 RNF41 RNF43 RNF6 RNF7 ROCK1 ROPN1 RORA RORB RORC ROS1 RPL22 RPL22L1 RPS27A RPS6 RRP12 RRP1B RUNX1 RUNX1T1 RUNX3 RWDD1 S100A8 S100A9 S100B SAMHD1 SAR1B SCAF11 SCAF4 SCN3A SCYL1 SDHA SEC13 SEC23A SEC23B SEC24A SEC24B SEC24C SEC31A SEC61A1 SEC61A2 SEC61B SEC61G SELE SELL SEM1 SEMA4D SETBP1 SETD2 SETDB2 SEZ6L2 SF1 SF3B1 SH2D1A SH2D1B SH3RF1 SIAH2 SIL1 SIN3A SIT1 SIX6 SKAP2 SKP1 SKP2 SLAMF1 SLAMF6 SLAMF7 SLAMF8 SLC10A1 SLC11A1 SLC17A5 SLC24A2 SLC25A3 SLC25A38 SLC2A10 SLC33A1 SLC35A1 SLC38A12 SLC39A5 SLC4A10 SLC4A7 SLC61A1 SMAD2 SMAD3 SMAD4 SMARCA1 SMARCA4 SMARCE1 SMURF1 SMURF2 SNAI1 SNAI2 SNAP23 SNAPC3 SNX1 SNX18 SOCS1 SOCS3 SORBS1 SOS1 SOX17 SOX9 SPAG9 SPECC1L SPG11 SPHKAP SPI1 SPINK5 SPN SPOP SPP1 SPSB1 SPSB2 SPSB4 SPTBN1 SRGN SRRT SSTR1 SSU72 SSX1 ST18 STAG2 STAG3 STAT1 STAT2 STAT3 STAT4 STAT5A STAT5B STAT6 STK11 STK40 STUB1 STX4 STXBP2 SUCNR1 SUGP1 SULF1 SULT4A1 SULT6B1 SUPT6H SUPV3L1 SUSD3 SVIL SYK SYT6 SYTL2 TAAR1 TAAR2 TACC2 TAF1 TAF1L TAGAP TAL1 TAP1 TAP2 TBC1D23 TBK1 TBL1XR1 TBP TBX21 TBX3 TCAIM TCF12 TCF7 TCF7L2 TCHHL1 TCL1B TDO2 TDP1 TECTA TERT TFAP2B TFRC TGFB1 TGFB2 TGFBR2 TGIF1 THBS1 THRAP3 THY1 TIAL1 TICAM1 TIGIT TIMD4 TIMP1 TIPARP TIRAP TLK2 TLR1 TLR2 TLR3 TLR4 TLR5 TLR6 TLR7 TLR8 TLR9 TMED2 TMEM234 TMIGD2 TMPRSS6 TNF TNFAIP3 TNFAIP8 TNFRSF10A TNFRSF10B TNFRSF10C TNFRSF11A TNFRSF11B TNFRSF12A TNFRSF13B TNFRSF13C TNFRSF14 TNFRSF17 TNFRSF18 TNFRSF1A TNFRSF1B TNFRSF21 TNFRSF25 TNFRSF4 TNFRSF8 TNFRSF9 TNFSF10 TNFSF11 TNFSF12 TNFSF13 TNFSF13B TNFSF14 TNFSF15 TNFSF18 TNFSF4 TNFSF8 TNFSF9 TNIK TNNC2 TOLLIP TOP2A TP53 TP63 TPP2 TRA2A TRAF2 TRAF3 TRAF6 TRAF7 TRAK2 TREM1 TREM2 TRIM11 TRIM17 TRIM21 TRIM29 TRIM32 TRIM36 TRIM37 TRIM39 TRIM41 TRIM50 TRIM63 TRIM69 TRIM71 TRIM9 TRIP11 TRIP12 TSC1 TSHZ2 TSSK6 TTK TUBB TULP4 TVP23B TWIST1 TXNIP TXNL1 TYK2 TYROBP U2AF1 UBA1 UBA3 UBA5 UBA52 UBA6 UBA7 UBAC1 UBB UBE2A UBE2B UBE2C UBE2D1 UBE2D2 UBE2D3 UBE2D4 UBE2E2 UBE2E3 UBE2F UBE2G1 UBE2G2 UBE2H UBE2J1 UBE2K UBE2L3 UBE2L6 UBE2M UBE2N UBE2O UBE2Q1 UBE2R2 UBE2S UBE2U UBE2V1 UBE2V2 UBE2W UBE2Z UBE3A UBE3B UBE3C UBE3D UBE4A UBL3 UBOX5 UBR1 UBR2 UBR5 UBTD1 UFL1 UGCG UGGT1 UGGT2 UGP2 UNC13B UNC79 UNCX UNKL UROC1 USP13 USP21 USP24 USP25 USP31 USP9X VAMP3 VAMP8 VCAM1 VCAN VEGFA VEGFB VEGFC VHL VPS26C VPS29 VPS35L VPS8 VTCN1 VWA5A WASF3 WDFY3 WDR20 WDR24 WDR33 WDR48 WDR55 WDR6 WDR7 WDTC1 WRN WSB1 WT1 WWP1 XCL2 XCR1 YLPM1 ZAP70 ZBTB46 ZC3H12A ZEB1 ZFAND3 ZFP36L2 ZMYM4 ZNF318 ZNF569 ZNF597 ZNF691 ZNF750 ZNRF1 ZNRF2
